Gene lists read by software from the paper's tables and supplementary files (Rummagene). Names were converted to human gene symbols, whatever the organism studied; row order is not kept.

Genes (7): ACD, DSE, MAFK, MDM2, POLE3, SVIL, TP53
Column: microorganisms-12-02069.nxml-Table_1-Gene_Name

Paper: PMC11510328
